Paper: PMC4049857
Source: Rummagene, which extracts columns of genes from supplementary tables. Genes are given as human symbols even where the study used another organism, and not in the table's order.

Column: cam-8-108.nxml--Gene_Name
Caption: by transcription, we summarized the function of important non-enriched (in HUVECs) Rho regulators in **Table 3**  Table 3. Non-enriched Rho regulators with known endothelial functionARAP1ARHGAP35ARHGAP5OCRLPIK3R1PIK3R2STARD13ARHGEF1ARHGEF11ARHGEF17ARHGEF2ARHGEF26ARHGEF4ARHGEF6DOCK1ELMO1FGD1ITSN2PLEKHG5PREX1PREX2TIAM1VAV3
Genes (23): ARAP1, ARHGAP35, ARHGAP5, ARHGEF1, ARHGEF11, ARHGEF17, ARHGEF2, ARHGEF26, ARHGEF4, ARHGEF6, DOCK1, ELMO1, FGD1, ITSN2, OCRL, PIK3R1, PIK3R2, PLEKHG5, PREX1, PREX2, STARD13, TIAM1, VAV3
